Paper: PMC10931945
Source: Rummagene, which extracts columns of genes from supplementary tables. Genes are given as human symbols even where the study used another organism, and not in the table's order.

Column: ijms-25-02851.nxml-Table_1-Donor
Genes (5): DIO2, DIO3, MT-ND1, MT-ND2, MT-ND3
